Paper: PMC4934038
Source: Rummagene, which extracts columns of genes from supplementary tables. Genes are given as human symbols even where the study used another organism, and not in the table's order.

Column: jcav07p1295.nxml--Transcript
Caption: The changes in COL**1**  Oligonucleotide sequences used for Q-PCR analysisCOL1A1COL1A2COL3A1COL5A2COL12A1COL15A1COL17A1COL21A1GADPHβ-actinHRPT1β2M
Genes (9): CDC73 COL12A1 COL15A1 COL17A1 COL1A1 COL1A2 COL21A1 COL3A1 COL5A2
